Gene lists read by software from the paper's tables and supplementary files (Rummagene). Names were converted to human gene symbols, whatever the organism studied; row order is not kept.

Genes (9): C12orf57 C2 C3 C4A C5 C6 C7 C9 SUPT20H
Column: pntd.0010492.s002.docx-0-Construct_name
Caption: using 202 isolates. The result showed that total of 14 conserved regions were revealed (**S2 Table**)  Conserved regions of PvRBP1a-ecto within 202 clinical isolates.(DOCX)  Click here for additional data file

Paper: PMC9258880
